Paper: PMC5832790
Source: Rummagene, which extracts columns of genes from supplementary tables. Genes are given as human symbols even where the study used another organism, and not in the table's order.

Column: 41467_2018_3395_MOESM10_ESM.xlsx-Supplementary_Data_7-Unnamed_19
Caption: in the GWAS catalog revealed that SNPs in high LD (R2 > 0.6) with rs61**7**  Supplementary Data 7
Genes (15): ACHE BCL11A CAV1 CCDC141 CHRM2 GNG11 NEGR1 PAX2 PRDM6 RGS6 RNF220 SLC12A9 SOX5 SYT10 UFSP1

Column: 41467_2018_3395_MOESM7_ESM.xlsx-Supplementary_Data_4-Unnamed_12
Caption: 10 genes were prioritized by eQTL analyses (tissue-specific eQTLs are shown in Supplementary Data **4**)  Supplementary Data 4
Genes (9): ACHE CAV2 CNTN3 GNG11 INPPL1 SERINC2 SRRT TFPI2 TRIP6

Column: 41467_2018_3395_MOESM4_ESM.xlsx-Supplementary_Data_1-Unnamed_16
Caption: Genome-wide association analyses were conducted for HR increase and HRR**1**  Supplementary Data 1
Genes (15): BCAT1 CHRM2 CNTN3 GRIK2 KCNH8 KNSTRN MCTP2 MED13L NDUFA11 NEGR1 PAX2 PRDM6 RGS6 RNF220 SERINC2

Column: 41467_2018_3395_MOESM4_ESM.xlsx-Supplementary_Data_1-Unnamed_18
Caption: Genome-wide association analyses were conducted for HR increase and HRR**1**  Supplementary Data 1
Genes (5): CAV2 CNTN3 INPPL1 SERINC2 TFPI2

Column: 41467_2018_3395_MOESM4_ESM.xlsx-Supplementary_Data_1-Unnamed_19
Caption: Genome-wide association analyses were conducted for HR increase and HRR**1**  Supplementary Data 1
Genes (9): ALG10 C19orf12 CLPB GRIK2 KNSTRN PRDM6 RGS6 RNF220 TTN

Column: 41467_2018_3395_MOESM4_ESM.xlsx-Supplementary_Data_1-Unnamed_20
Caption: Genome-wide association analyses were conducted for HR increase and HRR**1**  Supplementary Data 1
Genes (21): BCAT1 CAV1 CCDC141 CHRM2 CLPB CNTN3 FUT5 GRIK2 KCNH8 KNSTRN MCTP2 MED13L NDUFA11 NEGR1 PAX2 POP4 PRDM6 RGS6 RNF220 SNCAIP SYT10
